Source: Rummagene, which extracts columns of genes from supplementary tables. Genes are given as human symbols even where the study used another organism, and not in the table's order.

Genes (16): ATP1A3, CRMP1, CXCL10, CXCL11, CXCL9, ETV5, GAPDH, GPRIN1, IGF2BP3, MMP12, RGS4, RNF157, SOX2, TNFRSF11B, TNNT1, ZIC5
Column: JCMM-28-e18081-s001.docx-1-Name

Paper: PMC10868144
